Source: Rummagene, which extracts columns of genes from supplementary tables. Genes are given as human symbols even where the study used another organism, and not in the table's order.

Genes (2175): A1CF, AACS, AAK1, AAMDC, AARS1, AARS2, AASDHPPT, AASS, ABAT, ABCA6, ABCB6, ABCB7, ABCD3, ABCE1, ABCF1, ABHD10, ABHD11, ABHD14B, ABHD16A, ABI3BP, ABLIM1, ABLIM3, ACAA1, ACAA2, ACACB, ACAD8, ACAD9, ACADM, ACADS, ACADSB, ACADVL, ACAT1, ACLY, ACO1, ACO2, ACOT1, ACOT13, ACOT2, ACOT7, ACOT9, ACOX1, ACOX2, ACOX3, ACP1, ACP2, ACSF2, ACSF3, ACSL1, ACSL3, ACSM5, ACSS1, ACSS2, ACSS3, ACTA1, ACTBL2, ACTN1, ACTN2, ACTN4, ACTR1A, ACTR1B, ACTR2, ACTR3, ACY1, ACYP2, ADD1, ADD3, ADH1B, ADH5, ADH6, ADH7, ADHFE1, ADI1, ADIPOQ, ADK, ADPRHL1, ADPRS, ADRM1, ADSL, ADSS1, AEBP2, AFDN, AFG3L2, AGK, AGL, AGRN, AGT, AGXT2, AHCTF1, AHCY, AHNAK, AIFM1, AIFM2, AIMP1, AK1, AK2, AK3, AK4, AKAP12, AKR1A1, AKR1B1, AKR1B10, AKR1C3, AKR1D1, AKR7A2, ALAD, ALDH16A1, ALDH1A1, ALDH1B1, ALDH1L1, ALDH2, ALDH3A2, ALDH4A1, ALDH5A1, ALDH6A1, ALDH7A1, ALDH8A1, ALDH9A1, ALDOA, ALDOC, ALG11, ALYREF, AMACR, AMT, ANK3, ANKRD1, ANKRD2, ANP32A, ANP32B, ANXA1, ANXA11, ANXA2, ANXA3, ANXA4, ANXA5, ANXA6, ANXA7, AOC3, AP1B1, AP1G1, AP1M1, AP2A1, AP2A2, AP2B1, AP2M1, APEH, APEX1, API5, APIP, APMAP, APOBEC2, APOO, APOOL, APPL1, APRT, ARCN1, ARF4, ARF6, ARG1, ARHGAP1, ARHGDIA, ARHGDIB, ARHGEF1, ARL1, ARL3, ARL6IP5, ARL8B, ARMC1, ARPC1A, ARPC1B, ARPC2, ARPC3, ARPC4, ARPC5, ARPC5L, ARSA, ASAH1, ASB6, ASL, ASPDH, ASPH, ASPN, ASPSCR1, ASS1, ATAD1, ATAD3A, ATIC, ATP1A1, ATP1A2, ATP1A3, ATP1B1, ATP2A2, ATP2B4, ATP4A, ATP5F1A, ATP5F1B, ATP5F1C, ATP5F1D, ATP5ME, ATP5MF, ATP5MG, ATP5MJ, ATP5MK, ATP5PB, ATP5PD, ATP5PF, ATP5PO, ATP6V0D1, ATP6V1A, ATP6V1B2, ATP6V1E1, ATPAF1, ATPAF2, ATXN10, AUH, AZGP1, B2M, BAG2, BAG3, BAG6, BAX, BCAM, BCAP31, BCAT2, BCKDHA, BCKDHB, BCKDK, BCL2L13, BCLAF1, BCS1L, BDH1, BDH2, BGN, BKGD, BLMH, BLVRA, BOLA2, BPHL, BPNT1, BRWD1, BSG, BST2, BTF3, BZW2, C11orf68, C8orf82, CAB39, CACNA2D1, CALD1, CALR, CALU, CAMK2B, CAMK2D, CAND1, CAND2, CANX, CAP1, CAP2, CAPN1, CAPN2, CAPNS1, CAPZA1, CAPZA2, CAPZB, CARHSP1, CARS2, CASK, CASQ2, CAST, CAV1, CAVIN1, CAVIN2, CAVIN3, CAVIN4, CBR1, CBR4, CCAR2, CCDC124, CCDC141, CCNA1, CCS, CCT2, CCT3, CCT4, CCT5, CCT6A, CCT7, CCT8, CD36, CD59, CD63, CD81, CD9, CDC27, CDC37, CDC42, CDH13, CDH2, CDIPT, CDKN2A, CDS2, CDV3, CEMIP2, CEP120, CEP131, CES1, CES2, CFL1, CFL2, CGN, CHAF1B, CHCHD3, CHD8, CHDH, CHMP1B, CHMP2A, CHMP4A, CHMP4B, CHRAC1, CHST13, CHTOP, CIAO1, CIAPIN1, CILP, CIRBP, CISD1, CISD2, CKAP4, CKAP5, CKB, CKM, CKMT2, CLCC1, CLEC3B, CLGN, CLIC1, CLIC4, CLIC5, CLNS1A, CLPX, CLTC, CLTCL1, CLUH, CLYBL, CMA1, CMBL, CMPK1, CMYA5, CNBP, CNDP2, CNN1, CNN3, CNOT1, CNOT12, CNP, COA3, COA6, COA7, COASY, COG1, COG3, COL12A1, COL14A1, COL15A1, COL18A1, COL1A1, COL1A2, COL3A1, COL4A1, COL4A2, COL6A1, COL6A2, COL6A3, COL6A6, COLGALT1, COMT, COMTD1, COPA, COPB1, COPB2, COPE, COPG1, COPS2, COPS5, COPS7A, COQ10B, COQ3, COQ5, COQ6, COQ7, COQ8A, COQ9, CORO1B, CORO1C, COTL1, COX17, COX20, COX4I1, COX5A, COX5B, COX6B1, COX6C, COX7A1, COX7A2, COX7A2L, COX7C, COXFA4, CPA3, CPLANE1, CPNE1, CPNE3, CPOX, CPPED1, CPQ, CPS1, CPSF1, CPT1A, CPT1B, CPT2, CPVL, CRAT, CREG1, CRIP2, CRK, CRKL, CRYAB, CRYL1, CRYM, CRYZ, CS, CSDE1, CSE1L, CSK, CSNK1A1, CSNK2A1, CSRP1, CSRP3, CST3, CSTB, CTNNA1, CTNNA2, CTNNA3, CTNNB1, CTSB, CTSD, CTSG, CTSH, CTSL, CTSZ, CTTN, CUL1, CUL2, CUL5, CUTA, CXADR, CYB5A, CYB5B, CYB5R1, CYB5R3, CYC1, CYCS, CYFIP1, CYP27A1, CYP2J2, CYP4F3, CYP51A1, CZIB, D2HGDH, DAD1, DAG1, DAP3, DARS1, DARS2, DBI, DBNL, DBT, DCAF1, DCAF11, DCLRE1A, DCN, DCPH1, DCTN1, DCTN2, DCTN4, DCUN1D1, DCXR, DDAH1, DDAH2, DDB1, DDOST, DDRGK1, DDT, DDX1, DDX23, DDX39B, DDX3X, DDX46, DDX5, DDX6, DECR1, DEK, DENR, DERL1, DES, DGLUCY, DHCR7, DHODH, DHRS1, DHRS4, DHRS7, DHTKD1, DHX15, DHX33, DHX9, DIABLO, DIAPH2, DICER1, DLAT, DLD, DLG1, DLST, DMAC2L, DMD, DMGDH, DMTN, DNAJA2, DNAJA3, DNAJB4, DNAJB6, DNAJC11, DNM1L, DNM2, DNPEP, DNPH1, DOCK7, DPM1, DPP3, DPP4, DPP7, DPT, DPYD, DPYS, DPYSL2, DPYSL3, DSG2, DSP, DSTN, DTD1, DTNA, DUSP3, DUT, DYNC1H1, DYNC1I2, DYNC1LI1, DYNC1LI2, DYNLL2, DYSF, EARS2, ECH1, ECHDC1, ECHDC2, ECHDC3, ECHS1, ECI1, ECI2, ECSIT, EDF1, EEA1, EEF1A2, EEF1B2, EEF1D, EEF1G, EEF2, EFEMP1, EFTUD2, EHD1, EHD2, EHD3, EHD4, EHHADH, EIF2B3, EIF2B4, EIF2S1, EIF2S2, EIF2S3, EIF3A, EIF3B, EIF3D, EIF3E, EIF3F, EIF3J, EIF3K, EIF3L, EIF3M, EIF4A1, EIF4A2, EIF4A3, EIF4B, EIF4E, EIF4G1, EIF4G2, EIF4H, EIF5, EIF5A, EIF5B, EIF6, ELAVL1, ELOB, ELOC, ELP1, EMB, EMC1, EMC2, EMD, EMG1, EMILIN1, EML2, EML4, ENDOG, ENO1, ENO2, ENO3, ENOPH1, EPB41L2, EPDR1, EPHX1, EPHX2, EPN1, EPPK1, EPRS1, EPS15, ERAP1, ERGIC1, ERLEC1, ERLIN2, ERO1A, ERP29, ERP44, ESD, ESYT1, ESYT2, ETF1, ETFA, ETFB, ETFDH, ETFRF1, ETHE1, EWSR1, EXOG, EZR, FABP3, FABP4, FABP5, FAH, FAHD1, FAHD2A, FAM114A1, FAM162A, FARSA, FARSB, FASN, FBL, FBLIM1, FBLN1, FBLN2, FBLN5, FBN1, FBP1, FBXO22, FDPS, FDX1, FDXR, FERMT2, FGF1, FGF12, FGGY, FH, FHIT, FHL1, FHL2, FIS1, FITM2, FKBP1A, FKBP2, FKBP3, FKBP4, FKBP9, FLII, FLNA, FLNB, FLNC, FLOT1, FLOT2, FLT4, FMC1, FN3K, FNDC3A, FNTA, FNTB, FRG1, FSCN1, FUBP1, FUBP3, FUNDC1, FUNDC2, FUS, FXN, FXR1, FXYD1, G3BP1, G6PD, GAA, GADD45GIP1, GALK1, GALK2, GALM, GALT, GAMT, GANAB, GAPDH, GAR1, GARS1, GART, GATB, GATD3, GATM, GBE1, GCDH, GCLC, GCN1, GCSH, GDI1, GDI2, GEMIN5, GET3, GFM1, GFPT1, GFUS, GGCT, GGH, GHITM, GINS2, GJA1, GLG1, GLO1, GLOD4, GLRX, GLRX3, GLRX5, GLUD1, GLUL, GLYCTK, GMDS, GMFB, GMPPA, GMPPB, GMPR, GMPS, GNA13, GNAI2, GNAI3, GNAO1, GNB1, GNB2, GNPDA1, GORASP2, GOT1, GOT2, GPC1, GPD1, GPD1L, GPD2, GPHN, GPI, GPNMB, GPS1, GPT, GPT2, GPX1, GPX3, GRB14, GRB2, GRB7, GRHPR, GRIPAP1, GRPEL1, GRSF1, GSDMD, GSN, GSR, GSS, GSTK1, GSTM2, GSTM3, GSTO1, GSTP1, GSTT1, GSTZ1, GYG1, GYS1, GYS2, H1-0, H1-10, H1-2, H1-4, H1-5, H2AC21, H4C9, H6PD, HAAO, HACL2, HADH, HADHA, HADHB, HAGH, HAL, HARS1, HARS2, HCCS, HDGF, HDGFL3, HDHD2, HDHD3, HDHD5, HEXA, HEXB, HGD, HGS, HHATL, HIBADH, HIBCH, HIGD1A, HINT1, HINT2, HIP1R, HK1, HK2, HM13, HMGA1, HMGB1, HMGB2, HMGB3, HMGCL, HMGCS2, HNMT, HNRNPA0, HNRNPA1, HNRNPA2B1, HNRNPA3, HNRNPAB, HNRNPC, HNRNPD, HNRNPDL, HNRNPF, HNRNPH1, HNRNPH2, HNRNPH3, HNRNPK, HNRNPL, HNRNPM, HNRNPR, HNRNPU, HP1BP3, HPRT1, HRC, HS1BP3, HSCB, HSD17B10, HSD17B12, HSD17B4, HSD17B8, HSDL1, HSDL2, HSP90AA1, HSP90AB1, HSP90B1, HSPA2, HSPA4, HSPA4L, HSPA5, HSPA8, HSPA9, HSPB1, HSPB2, HSPB3, HSPB6, HSPB7, HSPB8, HSPBP1, HSPD1, HSPE1, HSPG2, HSPH1, HTATIP2, HTRA2, HUWE1, HYOU1, IAH1, IARS1, IARS2, IBA57, ICAM1, IDE, IDH1, IDH2, IDH3A, IDH3B, IDH3G, IDI1, IFFO1, IGFBP5, IKBIP, ILF2, ILF3, ILK, IMMT, IMP4, IMPA1, IMPDH2, INF2, IPO5, IPO7, IQGAP1, ISCA2, ISCU, ISOC1, ISOC2, IST1, ITGA1, ITGA6, ITGA7, ITGAV, ITGB1, ITIH3, ITPA, ITPR2, IVD, JPH2, JUP, KANK2, KARS1, KCTD12, KGD4, KHSRP, KIAA1217, KIF11, KIF15, KIF2A, KIF5B, KLC1, KLC4, KLHL41, KNL1, KPNA4, KPNB1, KRT1, KRT10, KRT14, KRT16, KRT2, KRT5, KRT8, KRT9, KTN1, L2HGDH, L3HYPDH, LACTB, LACTB2, LAD1, LAMA2, LAMA4, LAMA5, LAMB1, LAMB2, LAMC1, LAMP1, LAMP2, LAMTOR1, LAMTOR3, LANCL1, LAP3, LARS1, LARS2, LASP1, LBP, LBR, LCLAT1, LCP1, LDB3, LDHA, LDHB, LDHD, LETM1, LETMD1, LGALS1, LGALS3, LGALS3BP, LHPP, LIG1, LIMCH1, LIMS1, LMAN1, LMAN2, LMAN2L, LMCD1, LMNA, LMNB1, LMNB2, LMO7, LMOD2, LNPEP, LNPK, LONP1, LONP2, LOXL2, LPCAT3, LPP, LRG1, LRP1, LRPAP1, LRPPRC, LRRC40, LRRC47, LRRC59, LSM7, LSS, LTA4H, LTBP2, LTBP4, LUM, LYPLA1, LYPLAL1, LYRM4, LYRM7, LZIC, M6PR, MACF1, MACROD1, MACROH2A1, MAIP1, MANF, MAOA, MAOB, MAP1B, MAP2K3, MAP3K19, MAP3K20, MAP4, MAP4K4, MAPK1, MAPK14, MAPK3, MAPRE1, MAPT, MARCHF5, MARCKS, MARS1, MAT2A, MAT2B, MATR3, MAVS, MCAM, MCCC1, MCCC2, MCEE, MCTS1, MDH1, MDH2, MDM2, MDN1, ME1, ME2, ME3, MECP2, MECR, MEIOC, MEMO1, MESD, METTL14, MFAP4, MFAP5, MFGE8, MFN1, MFN2, MGLL, MGST2, MGST3, MIA2, MICOS13, MIF, MIMS1, MIMS2, MINPP1, MIX23, MKLN1, MLEC, MLIP, MLYCD, MMAB, MMUT, MOGS, MOS, MPC1, MPC2, MPI, MPO, MPST, MPV17, MRE11, MRI1, MRPL11, MRPL13, MRPL14, MRPL15, MRPL19, MRPL2, MRPL20, MRPL21, MRPL22, MRPL27, MRPL3, MRPL37, MRPL38, MRPL39, MRPL40, MRPL41, MRPL46, MRPL47, MRPL54, MRPL58, MRPS10, MRPS11, MRPS15, MRPS16, MRPS17, MRPS2, MRPS22, MRPS23, MRPS24, MRPS27, MRPS28, MRPS31, MRPS33, MRPS34, MRPS35, MRPS7, MRPS9, MSI2, MSN, MSRB2, MT-ATP6, MT-CO1, MT-CO2, MT-CO3, MT-CYB, MT-ND1, MT-ND2, MT-ND3, MT-ND4, MT-ND5, MT-ND6, MTAP, MTCH1, MTCH2, MTDH, MTHFD1, MTHFR, MTIF2, MTIF3, MTX1, MTX2, MVD, MVP, MYBBP1A, MYBPC3, MYDGF, MYH10, MYH11, MYH13, MYH14, MYH4, MYH6, MYH7, MYH8, MYH9, MYL2, MYL3, MYL4, MYL6, MYL7, MYL9, MYLK, MYLK3, MYO18A, MYO1B, MYO1C, MYO1D, MYO6, MYOF, MYOM1, MYOM2, MYOM3, MYOZ2, MYPN, NAA15, NADK2, NAE1, NAGA, NAGK, NAGS, NAMPT, NANS, NAP1L1, NAP1L4, NAPA, NAPRT, NARS1, NARS2, NASP, NAXD, NAXE, NCAM1, NCBP1, NCEH1, NCK1, NCKAP1, NDRG1, NDRG2, NDRG4, NDUFA10, NDUFA11, NDUFA12, NDUFA13, NDUFA2, NDUFA3, NDUFA5, NDUFA6, NDUFA7, NDUFA8, NDUFA9, NDUFAF2, NDUFAF3, NDUFAF4, NDUFAF5, NDUFB1, NDUFB10, NDUFB11, NDUFB2, NDUFB3, NDUFB4, NDUFB5, NDUFB6, NDUFB7, NDUFB8, NDUFC2, NDUFS1, NDUFS2, NDUFS3, NDUFS4, NDUFS5, NDUFS6, NDUFS7, NDUFS8, NDUFV1, NDUFV2, NDUFV3, NEBL, NEDD8, NEK9, NENF, NES, NEU1, NEXN, NFS1, NFU1, NHERF2, NHLRC2, NIBAN1, NID1, NID2, NIF3L1, NIPSNAP1, NIPSNAP2, NIPSNAP3A, NIPSNAP3B, NIT1, NIT2, NLN, NLRC3, NLRX1, NME1, NME2, NME3, NMNAT3, NNT, NOC2L, NOL10, NOL7, NOLC1, NPAS1, NPC2, NPEPPS, NPLOC4, NPM1, NPTN, NQO1, NQO2, NRAP, NSA2, NSDHL, NSF, NSFL1C, NSUN2, NSUN7, NT5C, NT5C3A, NT5DC1, NTMT1, NTPCR, NUBPL, NUCB1, NUCKS1, NUCLEOLIN, NUDC, NUDT16, NUDT19, NUDT21, NUDT4, NUDT5, NUP133, NUP153, NUTF2, OBSCN, OBSL1, OCIAD1, OGDH, OGDHL, OGN, OLA1, OPA1, OPA3, OPLAH, OS9, OSTF1, OTC, OTUB1, OVCA2, OXCT1, OXSM, OXSR1, P4HB, PA2G4, PABPC4, PACSIN2, PACSIN3, PAFAH1B1, PAFAH1B2, PAH, PAICS, PAIP1, PAK2, PALLD, PALM2AKAP2, PALMD, PAM16, PANK4, PARK7, PARP1, PARP9, PARVA, PC, PCBD1, PCBD2, PCBP1, PCBP2, PCCA, PCCB, PCK1, PCMT1, PCNA, PCNP, PCYOX1, PCYT2, PDAP1, PDCD10, PDCD6, PDCD6IP, PDE12, PDE3A, PDHA1, PDHB, PDHX, PDIA3, PDIA4, PDIA6, PDK1, PDK2, PDLIM1, PDLIM3, PDLIM5, PDLIM7, PDP1, PDPR, PDXK, PDXP, PEBP1, PECR, PEPD, PEX19, PFAS, PFDN2, PFKFB2, PFKL, PFKM, PFKP, PFN1, PFN2, PGAM1, PGAM2, PGAM5, PGD, PGK1, PGK2, PGLS, PGM1, PGM2, PGM3, PGM5, PGP, PGRMC1, PGRMC2, PHB1, PHB2, PHGDH, PHKB, PHPT1, PHYH, PHYKPL, PIN1, PIPOX, PITHD1, PITPNA, PITPNB, PITRM1, PKM, PKP2, PKP4, PLAA, PLCH1, PLCXD3, PLD3, PLEC, PLGRKT, PLIN3, PLN, PLOD3, PLP2, PLPBP, PLPP3, PLS3, PLXNB2, PMAIP1, PMPCA, PMPCB, PMVK, PNP, PNPO, PNPT1, PODXL, POFUT1, POLDIP2, POLR2M, POPDC1, POR, PPA1, PPA2, PPCS, PPFIBP1, PPIA, PPIB, PPID, PPIF, PPIH, PPIL1, PPM1A, PPM1G, PPME1, PPP1CA, PPP1CB, PPP1R12A, PPP1R12B, PPP1R12C, PPP1R7, PPP2CA, PPP2R1A, PPP2R1B, PPP2R2A, PPP2R5A, PPP2R5D, PPP5C, PPT1, PRDX1, PRDX3, PRDX4, PRDX5, PRDX6, PRELP, PREP, PRKAA2, PRKACA, PRKACB, PRKAG1, PRKAR1A, PRKAR2A, PRKCSH, PRKDC, PRMT1, PRMT5, PRPF3, PRPS1, PRPSAP2, PRTN3, PRXL2A, PSAP, PSAT1, PSMA1, PSMA2, PSMA3, PSMA4, PSMA5, PSMA6, PSMA7, PSMB1, PSMB2, PSMB3, PSMB4, PSMB5, PSMB6, PSMB7, PSMB8, PSMB9, PSMC1, PSMC2, PSMC3, PSMC4, PSMC5, PSMC6, PSMD1, PSMD11, PSMD12, PSMD13, PSMD14, PSMD2, PSMD3, PSMD4, PSMD5, PSMD6, PSMD7, PSMD8, PSMD9, PSME1, PSME2, PSME3, PSMF1, PSPH, PTBP1, PTCD3, PTDSS1, PTER, PTGDS, PTGES2, PTGES3, PTGFRN, PTGIS, PTGR1, PTGR2, PTGR3, PTMA, PTPA, PTPMT1, PTPN1, PTPN11, PUDP, PURA, PVR, PYGB, PYGL, PYGM, PYM1, QARS1, QDPR, QNG1, RAB10, RAB11B, RAB12, RAB14, RAB18, RAB1A, RAB1B, RAB21, RAB2A, RAB3GAP2, RAB5A, RAB5B, RAB5C, RAB6A, RAB7A, RABGGTA, RABGGTB, RABL3, RAC1, RACK1, RAD18, RAD21, RAD23A, RAD23B, RAD50, RALA, RALY, RAN, RANBP1, RAP1A, RARS1, RAVER1, RBKS, RBM12B, RBM14, RBM25, RBM3, RBMX, RBP1, RBP7, RCL1, RCN1, RDH10, RDH11, RDH13, RDH14, RDX, RECQL, REEP5, REXO2, RGN, RHEB, RHOA, RHOB, RHOC, RHOT1, RHOT2, RIDA, RMDN1, RNH1, RNPEP, RO60, ROCK2, ROMO1, RPIA, RPL10A, RPL11, RPL12, RPL13, RPL14, RPL15, RPL17, RPL18, RPL18A, RPL21, RPL22, RPL23, RPL23A, RPL24, RPL27, RPL27A, RPL28, RPL29, RPL3, RPL30, RPL31, RPL32, RPL34, RPL35, RPL35A, RPL36, RPL37A, RPL38, RPL3L, RPL4, RPL5, RPL6, RPL7, RPL7A, RPL8, RPL9, RPLP0, RPLP2, RPN1, RPN2, RPS10, RPS11, RPS12, RPS13, RPS14, RPS15, RPS15A, RPS16, RPS17, RPS18, RPS19, RPS2, RPS20, RPS21, RPS23, RPS24, RPS25, RPS26, RPS28, RPS3, RPS3A, RPS4X, RPS5, RPS6, RPS6KA3, RPS7, RPS8, RPS9, RPSA, RRAS, RRAS2, RRM2, RSL1D1, RSU1, RTCA, RTCB, RTN3, RTN4, RUVBL1, RUVBL2, RYR2, S100A1, S100A10, S100A11, S100A13, S100A4, S100A8, S100A9, S100P, SACM1L, SAFB2, SAMHD1, SAMM50, SAR1A, SAR1B, SARDH, SARNP, SARS1, SARS2, SART1, SBDS, SCARB2, SCCPDH, SCLY, SCO1, SCP2, SCRIB, SCRN1, SCRN2, SCRN3, SDHA, SDHB, SDHC, SDHD, SDR39U1, SDSL, SEC11A, SEC13, SEC16A, SEC22B, SEC23A, SEC24C, SEC31A, SEC61B, SEC63, SELENOW, SEPHS2, SERBP1, SERPINA1, SERPINA3, SERPINB1, SERPINB6, SERPINB9, SERPINH1, SF1, SF3B1, SF3B2, SF3B3, SFPQ, SFXN1, SFXN3, SFXN4, SGCA, SGCB, SGCD, SGCE, SGCG, SGTA, SH3BGR, SH3BGRL, SH3BGRL3, SHMT2, SHROOM3, SIAE, SIL1, SIRT3, SIRT5, SKIC8, SKP1, SLC16A1, SLC25A1, SLC25A10, SLC25A11, SLC25A12, SLC25A13, SLC25A19, SLC25A20, SLC25A24, SLC25A3, SLC25A4, SLC25A42, SLC25A46, SLC25A5, SLC25A6, SLC27A2, SLC27A5, SLC27A6, SLC2A1, SLC2A4, SLC8A1, SLIRP, SLMAP, SMAD4, SMARCA5, SMC1A, SMIM20, SMS, SMTN, SMYD1, SND1, SNRNP70, SNRPA, SNRPA1, SNRPD1, SNRPD2, SNRPD3, SNRPE, SNRPF, SNTA1, SNTB2, SNU13, SNW1, SNX12, SNX14, SNX3, SOD1, SOD2, SOD3, SON, SORBS1, SORBS2, SORBS3, SORD, SPATA20, SPCS2, SPEG, SPON1, SPR, SPRYD4, SPTAN1, SPTBN1, SQSTM1, SRI, SRL, SRM, SRP14, SRRM2, SRSF1, SRSF11, SRSF2, SRSF3, SRSF7, SRSF9, SRXN1, SSB, SSBP1, SSPN, SSR1, SSR4, STARD10, STAT1, STAT2, STAT3, STAU1, STBD1, STIP1, STK39, STOML2, STRAP, STRN, STT3A, STT3B, STX4, STX5, STX7, SUB1, SUCLA2, SUCLG1, SUCLG2, SUGCT, SUGT1, SULT1A1, SUN2, SUOX, SUPT16H, SUPV3L1, SURF1, SURF4, SVIL, SWAP70, SYNCRIP, SYNGR2, SYNJ2BP, SYNM, SYNPO, SYNPO2, SYNPO2L, SYPL1, TACC2, TACO1, TAGLN, TAGLN2, TALDO1, TANGO2, TAPBP, TARDBP, TARS1, TARS2, TATDN1, TAX1BP3, TBC1D4, TBCA, TBCB, TBL2, TCAP, TCP1, TECR, TECRL, TFAM, TFG, TFRC, TGFBI, TGM2, THAP5, THBS1, THEM6, THNSL1, THOP1, THRAP3, THSD4, TIGAR, TIMM10B, TIMM13, TIMM21, TIMM44, TIMM50, TIMMDC1, TIMP3, TINAGL1, TIPRL, TJP1, TJP2, TK2, TKFC, TKT, TLN1, TLN2, TM7SF2, TM9SF3, TMED10, TMED2, TMED4, TMED7, TMED9, TMEM109, TMEM126B, TMEM128, TMEM143, TMEM14C, TMEM176B, TMEM205, TMEM263, TMEM33, TMEM43, TMEM65, TMEM70, TMLHE, TMOD1, TMT1A, TMT1B, TMX1, TMX2, TMX3, TMX4, TNNC1, TNNI1, TNNI3, TNNT2, TNPO1, TNS1, TNS2, TNXB, TOLLIP, TOM1, TOM1L2, TOMM40, TOMM6, TOMM70, TOP1, TOP2A, TOR1AIP1, TP53I3, TPD52L2, TPI1, TPM1, TPM2, TPM3, TPM4, TPP1, TPP2, TPR, TPT1, TPX2, TRA2B, TRAM1, TRAP1, TRAPPC3, TRAPPC5, TRIM24, TRIP10, TRMT2A, TSFM, TSG101, TSN, TSPO, TST, TTC38, TTLL12, TTN, TUBA4A, TUBA8, TUBB, TUBB2A, TUBB4B, TUBB6, TUFM, TWF1, TWF2, TXLNA, TXLNB, TXN, TXN2, TXNDC12, TXNDC17, TXNDC5, TXNL1, TXNRD1, TXNRD2, TYMP, U2AF2, UBA1, UBA3, UBAC1, UBE2K, UBE2L3, UBE2M, UBE2N, UBE2V1, UBE2V2, UBR4, UBXN4, UCHL1, UCHL3, UCHL5, UFL1, UFM1, UGDH, UGGT1, UGP2, UGT1A6, UGT2B17, UGT2B4, UGT2B7, UNC45A, UNC45B, UPF1, UQCC1, UQCC5, UQCR10, UQCR11, UQCRB, UQCRC1, UQCRC2, UQCRFS1, UQCRH, UQCRQ, UROD, USO1, USP14, USP15, USP5, USP7, UTP15, VAPB, VARS1, VASP, VAT1, VBP1, VCAN, VCL, VCP, VDAC1, VDAC2, VDAC3, VIM, VKORC1, VPS25, VPS26A, VPS26B, VPS29, VPS33B, VPS35, VPS45, VPS4A, VSNL1, VTA1, WARS1, WASL, WBP2, WDR1, WDR77, WFS1, XIRP1, XIRP2, XPNPEP1, XPNPEP3, XPO1, XPO7, XRCC5, XRCC6, YARS1, YARS2, YBX1, YBX3, YIPF4, YKT6, YWHAB, YWHAE, YWHAG, YWHAH, YWHAQ, YWHAZ, ZC3H4, ZFHX4, ZFYVE19, ZMPSTE24, ZNF207, ZNF74, ZYX
Column: JAH3-14-e038945-s001.xlsx-DatasetS12_Normalized_DIA-MS-Gene_Symbol; JAH3-14-e038945-s001.xlsx-DatasetS14_DIA-MS_HFpEF_v_con-Gene_Symbol; JAH3-14-e038945-s001.xlsx-DatasetS15_pEF_v_con_Heteroske-Protein_Data; JAH3-14-e038945-s001.xlsx-DatasetS22_DIApEFSexRace-Gene_Symbol; JAH3-14-e038945-s001.xlsx-DatasetS24_DIA-MS_prot_by_WGCNA-Gene_Symbol

Genes (1175): A1CF, AACS, AAK1, AAMDC, AASS, ABCA6, ABCB6, ABCB7, ABCD2, ABCD3, ABCE1, ABCF1, ABI3BP, ACAA1, ACACB, ACAD8, ACAD9, ACADM, ACADS, ACAT1, ACLY, ACOT1, ACOT2, ACOT7, ACOT9, ACOX1, ACOX2, ACOX3, ACSF2, ACSF3, ACSL1, ACSL3, ACSM5, ACSS2, ACSS3, ACTN1, ACTN2, ACTN4, ACY1, ACYP2, ADD1, ADH1B, ADH5, ADH6, ADH7, ADHFE1, ADK, ADRM1, ADSS1, AEBP2, AGK, AGL, AGRN, AGXT2, AHCTF1, AHCY, AIFM1, AIFM2, AIMP1, ALDH2, ALDH5A1, ALDOA, ALDOC, ALG11, ALYREF, AMACR, AMT, ANK3, ANXA1, ANXA11, ANXA2, ANXA3, ANXA4, ANXA5, ANXA6, ANXA7, AOC3, AP1B1, AP1G1, AP1M1, AP2A1, AP2A2, AP2B1, AP2M1, APEH, APEX1, API5, APMAP, APOO, ARCN1, ARF4, ARF6, ARL1, ARL3, ARL6IP5, ARL8B, ARMC1, ARPC2, ARPC3, ARPC4, ARPC5, ARSA, ASAH1, ASB6, ASPH, ASPN, ATAD1, ATP4A, ATP5ME, ATP5MG, ATP5MK, ATP5PD, ATP5PF, ATP5PO, ATXN10, AZGP1, BAG2, BAG3, BAG6, BAX, BCAM, BCAP31, BCAT2, BDH1, BDH2, BLMH, BOLA2, BPHL, BPNT1, BRWD1, BST2, BTAF1, BTF3, BZW2, C6orf58, CAB39, CALD1, CALR, CALU, CAND1, CAND2, CAP1, CAP2, CAPZB, CASQ2, CAV1, CBR1, CBR4, CCAR2, CCN6, CCNA1, CCS, CCT6A, CD36, CD59, CD63, CD81, CD9, CDC27, CDC37, CDC42, CDIPT, CDS2, CDV3, CEMIP2, CHAF1A, CHD8, CHDH, CHTOP, CIAO1, CILP, CIRBP, CISD1, CISD2, CKAP4, CKAP5, CLCC1, CLGN, CLIC1, CLIC4, CLIC5, CLPX, CLU, CLYBL, CMA1, CMBL, CMC1, CMC2, CMYA5, CNBP, CNDP2, CNN1, CNN3, CNOT1, COA3, COA6, COA7, COASY, COG1, COG3, COMT, COPA, COPB1, COPB2, COPE, COPG1, COPS5, COPS7A, COQ3, COQ5, COQ6, COQ7, COQ8A, COQ9, COTL1, COX17, COX20, COX5A, COX5B, COX6C, COX7C, CPNE1, CPNE3, CPSF1, CPT1A, CPT1B, CPT1C, CPT2, CPVL, CREG1, CRIP2, CRK, CRKL, CRYAB, CRYL1, CRYM, CSDE1, CSE1L, CSK, CSN2, CSRP1, CSRP3, CTSG, CUL1, CUL2, CUL5, CUTA, CYB5A, CYB5B, CYCS, DAD1, DAG1, DBNL, DCAF1, DCN, DCPH1, DCTN1, DCTN2, DCTN4, DCUN1D1, DCXR, DDAH1, DDAH2, DDB1, DDOST, DDX1, DDX23, DDX3X, DDX46, DDX5, DDX6, DECR1, DEK, DENR, DERL1, DHCR7, DHRS1, DHRS4, DHRS7, DHX15, DHX33, DHX9, DLD, DLG1, DMAC2L, DMD, DNM1L, DNM2, DNPEP, DNPH1, DOCK7, DPM1, DPP3, DPP4, DPP7, DPYD, DPYS, DSG2, DTD1, DTNA, DUS3L, DUT, DYSF, ECH1, ECI1, ECI2, ECSIT, EDF1, EEA1, EEF1B2, EEF1D, EEF1G, EEF2, EFEMP1, EHD1, EHD2, EHD3, EHD4, EIF3A, EIF3B, EIF3D, EIF3E, EIF3F, EIF3J, EIF3K, EIF3L, EIF3M, ELAVL1, ELOB, ELOC, ELP1, EMB, EMC1, EMC2, EMD, EMG1, EPDR1, EPN1, EPPK1, EPS15, ERAP1, ERO1A, ERP29, ERP44, ESYT1, ESYT2, ETFA, ETFB, ETHE1, EWSR1, EXOG, FABP4, FABP5, FAHD1, FAS, FBLN1, FBLN2, FBLN5, FBN1, FBXO22, FDPS, FDX1, FGF1, FGF12, FGGY, FHIT, FHL1, FHL2, FIS1, FITM2, FKBP2, FKBP3, FKBP4, FKBP9, FLII, FLNA, FLNB, FLNC, FLOT1, FLOT2, FMC1, FN3K, FNTA, FNTB, FRG1, FSCN1, FUBP1, FUBP3, FUS, FXN, FXR1, FXYD1, G3BP1, G6PD, GAA, GALK1, GALK2, GALM, GALT, GAMT, GANAB, GAR1, GATB, GATD3, GATM, GCDH, GCN1, GCSH, GFM1, GFPT1, GGCT, GGH, GHITM, GLOD4, GLRX3, GLRX5, GMDS, GMFB, GMPPA, GMPPB, GMPR, GNA13, GNAI2, GNAI3, GNAO1, GPC1, GPD1L, GPD2, GPHN, GPNMB, GPX1, GPX3, GRB14, GRB2, GRB7, GRHPR, GRSF1, GSDMD, GSTK1, GSTM2, GSTM3, GSTO1, GSTP1, GSTT1, GSTZ1, GSX1, GYS1, GYS2, H1-0, H1-10, HACL2, HADHA, HADHB, HAGH, HCCS, HDGF, HDHD2, HDHD3, HDHD5, HEXA, HEXB, HGD, HGS, HHATL, HIBCH, HINT1, HINT2, HIP1R, HK1, HK2, HM13, HMGA1, HMGB1, HMGB2, HMGB3, HMGCL, HNMT, HNRNPC, HNRNPD, HNRNPF, HNRNPK, HNRNPL, HNRNPM, HNRNPR, HNRNPU, HPRT1, HSCB, HSD17B10, HSDL1, HSDL2, HSPA9, HSPB1, HSPB2, HSPB3, HSPB6, HSPB7, HSPB8, HTRA2, HUWE1, HYOU1, IAH1, ICAM1, IDE, IDH3A, IDH3B, IDH3G, IDI1, IFFO1, IGFBP5, IKBIP, ILF2, ILF3, ILK, IMP4, IMPA1, INF2, IPO5, IPO7, ISCA2, ISCU, ISOC1, ISOC2, IST1, ITIH3, ITPA, ITPR2, IVD, JPH2, KANK2, KHSRP, KIAA1217, KIF11, KIF15, KIF2A, KIF5B, KLC1, KLC4, KNL1, KPNB1, KRT8, KTN1, LACTB, LAD1, LAMA2, LAMA4, LAMA5, LAMB1, LAMB2, LAMC1, LAMP1, LAMP2, LASP1, LBP, LBR, LDB3, LDHA, LDHB, LDHD, LETM1, LHPP, LIMS1, LMAN1, LMAN2, LMCD1, LMNA, LMNB1, LMNB2, LMO7, LMOD2, LONP2, LOXL2, LPP, LRP1, LSM7, LTBP2, LTBP4, LUM, LYRM4, LYRM7, LZIC, MACF1, MAIP1, MANF, MAP1B, MAP4, MAPT, MAT2B, MATR3, MAVS, MCAM, MCAT, MCCC1, MCCC2, MCEE, MCTS1, MDM2, MDN1, MECP2, MECR, MEIOC, MEMO1, MESD, MFAP4, MFAP5, MFGE8, MFN1, MFN2, MGLL, MGST2, MGST3, MIA2, MICOS13, MIF, MKLN1, MLEC, MLIP, MMAB, MOGS, MOS, MPC1, MPC2, MPI, MPV17, MRE11, MRI1, MRPL58, MSH2, MSI2, MSRB2, MT-ATP6, MT-CO1, MT-CO2, MT-CO3, MT-CYB, MTAP, MTCH1, MTCH2, MTDH, MTX1, MTX2, MVP, MYDGF, MYH10, MYH11, MYH13, MYH14, MYH4, MYH6, MYH7, MYH8, MYH9, MYL3, MYL4, MYL6, MYL9, MYLK, MYLK3, MYO1B, MYO1C, MYO1D, MYO6, MYOF, MYOM1, MYOM2, MYOM3, MYOZ2, MYPN, MYZAP, NAA15, NAGK, NAGS, NAMPT, NASP, NCAM1, NCBP1, NCEH1, NCK1, NCKAP1, NDRG1, NDRG2, NDRG4, NEBL, NEDD8, NEK9, NENF, NEURL1, NEXN, NFS1, NFU1, NIBAN1, NID1, NID2, NIT1, NIT2, NLRC3, NLRX1, NME1, NME2, NOC2L, NOL10, NOL7, NOLC1, NPAS1, NPC2, NPLOC4, NPM1, NPTN, NQO1, NQO2, NRAP, NSA2, NSDHL, NSF, NSUN2, NSUN7, NT5C, NTMT1, NTPCR, NUBPL, NUCB1, NUCKS1, NUDC, NUDT21, NUDT4, NUDT5, NUTF2, OBSCN, OBSL1, OGDHL, OLA1, OPA1, OPA3, OPLAH, OS9, OSTF1, OTC, OTUB1, OVCA2, OXSM, OXSR1, P4HB, PA2G4, PABPC4, PAFAH1B1, PAIP1, PAK2, PALLD, PALM2AKAP2, PALMD, PAM16, PANK4, PARK7, PARP1, PARP9, PARVA, PCBP1, PCBP2, PCCA, PCCB, PCNA, PCNP, PDCD6, PDE12, PDE3A, PDIA3, PDIA4, PDIA6, PDK1, PDK2, PDP1, PDPR, PDXK, PEBP1, PECR, PEPD, PEX19, PFDN2, PGAM1, PGAM2, PGAM5, PGK1, PGK2, PGM1, PGM2, PGM3, PGM5, PGP, PGS1, PHB1, PHB2, PHGDH, PHPT1, PHYH, PIN1, PKP2, PKP4, PLCH1, PLD3, PLEC, PLIN3, PLOD3, PLP2, PLPP3, PMPCB, PMVK, PNPO, PNPT1, PODXL, PPCS, PPIA, PPIB, PPID, PPIF, PPIH, PPIL1, PPM1A, PPM1G, PPME1, PPP1CA, PPP1CB, PPP1R12A, PPP1R12B, PPP2R1A, PPP5C, PPT1, PRDX1, PRDX3, PRDX4, PRDX5, PRDX6, PRELP, PREP, PRG4, PRKDC, PRMT1, PRPF3, PRPS1, PRTN3, PSMD1, PSMD2, PSMD3, PSMD4, PSMD5, PSMD6, PSMD7, PSMD8, PSMD9, PSME1, PSME2, PSME3, PSMF1, PTBP1, PTCD3, PTER, PTGDS, PTGES2, PTGFRN, PTGIS, PTGR1, PTGR2, PTGR3, PTMA, PTPA, PUDP, PURA, PVR, PYGB, PYGL, PYGM, PYM1, QDPR, RAB10, RAB12, RAB14, RAB18, RAB1A, RAB1B, RAB21, RAB2A, RAB5A, RAB5B, RAB5C, RAB6A, RAB7A, RABL3, RAC1, RACK1, RAD18, RAD21, RAD50, RALA, RALY, RAN, RAP1A, RBKS, RBM14, RBM25, RBM3, RBMX, RCL1, RCN1, RDH10, RDH11, RDH13, RDH14, REEP5, RGN, RGS11, RHEB, RHOA, RHOB, RHOC, RHOT1, RHOT2, RIDA, RO60, ROCK2, ROMO1, RPIA, RPL14, RPN1, RPN2, RRAS, RRAS2, RSU1, RTCA, RTCB, RTN3, RTN4, RYR2, S100P, SACM1L, SAFB2, SAMM50, SAR1A, SAR1B, SARDH, SARNP, SBDS, SCLY, SCO1, SCP2, SCRIB, SCRN1, SCRN2, SCRN3, SDHA, SDHB, SDSL, SEC13, SEC63, SEPHS2, SERPINA1, SERPINA3, SF3B1, SF3B2, SF3B3, SFPQ, SFXN1, SFXN3, SFXN4, SGCA, SGCB, SGCD, SGCE, SGCG, SGTA, SIAE, SIL1, SKIC8, SKP1, SLC25A10, SLIRP, SLMAP, SMAD4, SMC1A, SMTN, SMYD1, SND1, SNRPA, SNRPD1, SNRPD2, SNRPD3, SNTA1, SNTB2, SNW1, SNX12, SNX14, SNX3, SON, SPAG1, SPCS2, SPEG, SPON1, SPRY4, SPTBN1, SRP14, SRRM2, SRSF1, SRSF2, SRSF3, SRSF7, SRSF9, SRXN1, SSBP1, SSPN, STAT1, STAT2, STAT3, STAU1, STBD1, STIP1, STK39, STRAP, STRN, STT3A, STT3B, STX4, STX5, STX7, SULT1A1, SUN2, SUOX, SUPT20H, SUPV3L1, SURF1, SURF4, SVIL, SYK, SYNC, SYNM, SYNPO, SYPL1, TACC2, TACO1, TAPBP, TBCA, TBCB, TBL2, TECR, TECRL, TERT, TFAM, TFG, TFRC, TGM2, THAP5, THEM6, THOP1, THSD4, TIGAR, TIMM13, TIMM21, TIMM44, TIMM50, TIMP3, TIPRL, TJP2, TKFC, TKT, TLN1, TLN2, TMED2, TMED4, TMED7, TMED9, TMLHE, TMOD1, TMX1, TMX2, TMX3, TMX4, TNNC1, TNNI1, TNNI3, TNNT2, TNPO1, TNS2, TNS3, TNXB, TOM1, TOMM40, TOMM6, TOP1, TOP2A, TPD52L2, TPM1, TPM2, TPM3, TPM4, TPP1, TPP2, TPR, TPT1, TPX2, TRA2B, TRAM1, TRAP1, TRIM24, TRIP10, TSFM, TSN, TSPO, TTC38, TUFM, TWF1, TWF2, TXLNA, TXLNB, TXNL1, TXNRD1, TXNRD2, TYRP1, U2AF2, UBA1, UBA3, UBAC1, UBE2K, UBE2M, UBE2N, UBR4, UBXN4, UCHL1, UCHL3, UCHL5, UFL1, UFM1, UGDH, UPF1, UQCC1, UQCC5, UQCR10, UQCR11, UQCRB, UQCRC1, UQCRC2, UQCRH, UQCRQ, USO1, UTP15, VAPB, VASP, VAT1, VBP1, VCAN, VCL, VDAC1, VDAC2, VDAC3, VPS25, VPS29, VPS35, VPS45, VPS4A, VSX2, VTA1, WASL, WBP2, WDR1, WDR77, WFS1, XIRP1, XIRP2, XPO1, XPO7, XRCC5, XRCC6, YIPF4, YKT6, ZC3H4, ZFHX4, ZFYVE19, ZMPSTE24, ZNF74, ZYX
Column: JAH3-14-e038945-s001.xlsx-DatasetS12_Normalized_DIA-MS-Protein_Name; JAH3-14-e038945-s001.xlsx-DatasetS14_DIA-MS_HFpEF_v_con-Protein_Name; JAH3-14-e038945-s001.xlsx-DatasetS15_pEF_v_con_Heteroske-Unnamed_2; JAH3-14-e038945-s001.xlsx-DatasetS22_DIApEFSexRace-Protein_Name; JAH3-14-e038945-s001.xlsx-DatasetS24_DIA-MS_prot_by_WGCNA-Protein_Name

Paper: PMC12132713 (part 3 of 4)
